Gene lists read by software from the paper's tables and supplementary files (Rummagene). Names were converted to human gene symbols, whatever the organism studied; row order is not kept.

Genes (2239): MILR1, ARL4D, GNA14, EFNA1, HRH2, TSPAN8, ZDHHC14, EFEMP2, IL23A, CAPN3, CXCL2, HIP1, ARHGAP31, NTNG1, NTRK3, PDGFD, FGFR4, TXNDC5, ISOC2, NDN, RCSD1, SLC47A1, PLEKHO1, PRAMEF19, SERPINB9, IL6, CFAP126, CTNNAL1, CCL5, MYO5B, DNAH5, FAHD1, C3, JUNB, ITGB8, UTRN, ACP3, PROK2, EDNRA, WNK4, TBX3, RERGL, ENG, FABP1, KLRG2, SPP1, ASPG, EPHB2, ANGPTL4, PCDHA1, SMIM24, CPED1, ADAMTS9, SLC5A3, MAPT, CDH16, SLIT2, NR4A1, SLCO3A1, SAMD5, TMEM204, MIOX, CPS1, SFRP4, PDLIM3, C5orf46, WNT6, GPR152, C3orf70, WAC, PODN, PRSS23, MT-CO3, BMF, KLC1, CHD3, AGT, TUBB4B, ELOVL4, IRF1, ADGRF5, BFSP2, IYD, PNLDC1, PTPRR, KCNAB1, GSTM3, HK3, CARD11, SLC1A5, SBNO2, SNX30, PCDH17, CMBL, SLC1A3, TRPV5, TBXA2R, DKK3, LITAF, AQP1, ABCB1, PLCE1, ODAD1, CFAP77, ANO3, TFPI2, KNG1, GRM1, RAET1L, GLYATL1, OPRD1, ALDH1L1, TBC1D2B, AQP9, KIF20A, PLCG2, CSF1, TMEM132C, CD81, KCNC4, NR2F1, CDKN2B, TACC3, RARRES2, CRB2, PCSK6, ABCA10, EGR1, BATF, TCIM, PAX8, FMNL3, KIAA1217, KCNQ1, TLR8, IRAG1, UGT1A9, HDGFL3, CCNI2, ACTA2, DNASE1L3, ADAMTSL4, TOP2A, PTPN1, SLC2A1, EHHADH, NPR1, RNF220, COL26A1, CLEC2D, HSPA4L, AGMAT, SLC17A1, FRZB, CLSTN2, ESRRB, TREM2, FTL, SAMD7, CLDN8, DLGAP5, NPR3, ACMSD, FOXF1, ACSL4, THBD, EXOC3L2, BHMT, ERG, CTSG, SIGLEC12, PTP4A3, ANPEP, VGF, ALDOB, CA12, RFLNB, PLCD3, SELPLG, NTNG2, TNFRSF17, RASL11B, PAX2, ID4, UTP4, CPNE2, TNNC1, GABRP, UPB1, SNAI2, ACSL3, RHBG, SLC28A2, FERMT3, KLHL3, APOBR, ADRA2A, SLC5A12, CCDC81, TYMS, PKHD1, CLDN1, TCIRG1, CDH13, RCAN2, NHERF1, MAOA, AVPR2, CUBN, MAGI2, PLCB4, ITGAX, DEPTOR, AGAP2, RRAS, MMP9, RACK1, IL1RN, OR13C3, CRLF1, GAMT, SCN3A, FLRT1, DAAM2, OR51F2, JUN, H1-5, EHBP1L1, TMEM54, CA8, HIF3A, FOXJ1, DEPP1, MTCL3, TLN2, HAO2, TDRD9, TM4SF1, PARM1, DMRT2, KCNJ10, OOEP, TTYH3, KIF13A, LZTS1, PLG, GLYCTK, SPATA13, TM4SF19, SLC39A5, OLFM1, CACNA1C, A2M, FLG, MMP19, SUSD4, AQP3, UGT1A1, EGF, SPOCD1, NAV1, PDE3A, RIPPLY1, HAPLN3, CD27, SORCS1, CNKSR1, TNNT2, POU2AF1, OLFML2B, PLA2G5, CYP3A5, A1CF, GRIN2A, LCE3D, CSRP1, ANKRD34B, SAXO5, CCNJL, HNF4A, SYT17, PDLIM4, SLCO4A1, SLC11A1, MB, ALPK3, TIMP3, ADH6, SLCO2B1, CXCR5, TBC1D1, HOXB3, FLRT2, ARHGEF10, CACNB4, PAK3, CHI3L1, DYNC1I1, CYP4F3, CD226, CLEC10A, ASRGL1, GPC4, CPT1A, POU2F2, IER5, CFI, TBX2, SALL3, PLXND1, NCKAP1L, IRF8, HS3ST3B1, CBLB, TNFAIP3, PTPRB, SLC18A3, WNT9B, CYSLTR1, ACO2, ABHD14A, RASL11A, TMEM200C, RBP2, SLC20A1, RNF152, NDNF, PLTP, TRIM35, ZPLD1, FGL2, HEY1, ADGRB2, ABAT, FCAR, RAB11FIP3, NFKB2, FAM20A, GARIN2, SGK1, CTSL, PDGFRA, NPHS1, LCE2A, EEIG1, INSRR, UNC5CL, RELN, DNAJB1, HSPA6, MPIG6B, CD22, C16orf54, EFNA5, TBX1, CXCL14, TBC1D9, SPC24, PWWP2B, SLC1A1, EPGN, GRK3, TMPRSS4, CXCL12, TEK, SLC7A9, SELL, SLC22A8, FBN3, TMEM158, ZNF764, STC1, CD52, RNF144A, SERPINA9, OR51E2, TMEM252, ACSF2, CDH5, STON1, PTGER4, FREM2, FAM167B, XPNPEP2, CTSS, HRG, CGNL1, CPA1, TCN2, ESCO2, TSPAN15, CLTRN, MRGPRF, PLEK, C1orf21, WFDC10B, KLK15, SYNPO, GRAP2, TST, SYTL2, POGLUT3, OCSTAMP, NAT8, STEAP4, CPN1, SLC29A1, XBP1, TNFRSF12A, ECEL1, TMCO2, JCAD, F13A1, HBB, CCL2, IVNS1ABP, HSPH1, PODXL, BNC2, C3orf52, SPINK13, NR4A3, APOBEC3A, TSACC, NTSR2, SSX3, SRARP, GAS1, TMEM38B, GJC1, LGALS1, CDHR5, ODAD2, FOXD1, RASSF9, MYCT1, HLX, HMMR, SFRP2, DOC2B, TYROBP, PDE2A, LRRN2, NOTCH3, SPTB, FCGBP, ARAP3, SPRY4, ERBB4, MLXIPL, LILRA4, ENAH, SORL1, ELF3, MYH14, RGMA, HIF1A, OR1E1, DSEL, RAP1GAP, ASB15, SDC4, AMN, CSMD1, ARHGEF28, CYB5A, PTH1R, MXRA5, VCAM1, SOD3, ADCYAP1, EHF, GLYAT, SLC13A2, SCUBE3, ACAA1, TJP1, COL4A6, CKMT2, TYRO3, MKI67, CD2, RBP4, TM7SF3, CADM1, WNT7A, ECM1, DHH, EEF1A2, TMEM174, LRFN4, HOXB6, DPEP2, OR3A2, FAM81A, SAMD14, CORO1A, SLC25A48, LRRC38, COL18A1, HBM, CSF2RA, GGH, SORCS3, WNT10A, GAS2, MGP, ST8SIA1, EPHA2, CCNB1, KLF6, KRTAP13-4, ADGRL4, WFDC1, HAVCR1, CLIC5, TEX15, IFITM5, PLPP3, NOS1AP, SLC9A4, IGFBP4, DHRS2, SEMA6D, GRAMD1B, MPC1, USP53, LYPD1, RGS2, CMTM3, FGFR3, IER2, GRIA4, N4BP3, ISLR, CTSH, UMOD, NT5DC3, CES3, SPECC1, EPS8L2, SELE, TRIM6, HELLS, ITM2C, TPX2, NQO2, SVEP1, HADH, PIGR, PRELP, LOXL1, ADI1, HBG1, CCN4, GP2, GBP5, FAM89A, MRC2, VAX1, SHMT1, PTN, GPX3, SORD, SLC25A30, DEFB1, NRARP, IER3, C11orf96, CD19, APOM, FBP1, SPRR2F, BRCA2, AFM, ADGRL3, UBD, LGALS9, RGS1, ATP1B1, DUSP1, GIMAP4, EMILIN2, AGPAT2, CTXN3, CDCP2, PSTPIP1, RNF144B, IGFN1, MARCOL, RASSF4, SMIM32, KL, GARIN4, FSTL3, PHACTR3, PLIN5, IFI6, SNRK, SLC16A9, GEM, G6PC1, AKR1A1, UGT1A3, IL17D, KANK4, NIBAN3, ABCC4, MCEMP1, RHCG, CMKLR1, TUBB, NEBL, LGI2, SUCNR1, LIMCH1, CRHBP, SNTB1, SHROOM3, FIBIN, ACAP1, ABR, ANGPT1, SLC44A2, YBX2, MYOCD, SOCS3, FCRL1, KCNAB2, DACT3, CD68, ITGB1, CD72, PRUNE2, SLC34A1, VSTM2A, TNMD, ATF3, DLC1, VDR, EHD2, COL22A1, DGKA, SLC39A6, LILRA6, FMOD, NFKBIZ, NBEAL2, FMO4, LEF1, IL2RA, OR52R1, CCDC8, ARHGAP26, GREB1L, TUBB2B, SLC15A3, ZSCAN4, RERG, HJURP, PTER, SNX8, UCHL1, CD6, CFB, APLP1, UHRF1, CD7, PPEF2, DEPDC1B, CDA, SLC26A4, SIM2, ALDH2, VGLL1, SPTSSA, SPHK1, HMCN1, SCRN2, IGFBP7, MYH11, MYBL2, SLAMF1, RNF186, PRRX2, SLC26A8, MAF, GIMAP8, SLC13A3, EBF1, ENPEP, HPSE2, STK17B, TRPM3, CAPN8, ADGRE5, DAG1, SMAD7, COL6A2, MT1F, MECOM, ACP5, PTPRQ, ADGRF1, SHISA3, GNAI1, CALD1, KCTD15, C19orf33, SSTR1, SYNPO2, OTOGL, KCNK5, CNOT12, ARHGAP15, THBS1, WFS1, ATP6V1B1, KCTD17, TUBA1C, ZNF503, NDRG1, IL17RB, CCR7, CYP7A1, CBLN4, EVI2A, MYF5, PSD3, PRAP1, VCL, ARRDC2, AEBP1, PIEZO1, OR11A1, TLR2, NPHS2, VNN1, OR13J1, OR51F1, MYLK, OPRL1, ARG2, SLC7A8, TNFRSF21, CD38, MYOM2, TRNP1, HSPB6, ABCC9, IL11, PDZK1, GPD1, ZFP92, VTCN1, ADAMTSL1, ITGA3, MYOM1, PRKCB, CSPG4, MAFB, THY1, SLC25A18, COMP, DPEP1, SKI, PKIA, ST6GAL1, MTMR10, REPS2, RGS5, OLIG1, MEIS2, AFAP1L2, C7, ITK, CFAP157, KCNE4, TGM2, EDARADD, AIF1L, LCK, SDC1, GADD45B, ANTXR2, CCDC102B, LY6E, SIPA1L2, BHMT2, TAC1, LRRC75B, PIPOX, KCNIP1, CNNM2, ANXA3, TINAG, NQO1, ITGA1, HAVCR2, ATP6V1G3, MT1H, APBB1IP, PTGDS, LOXHD1, CLIC3, RP1L1, SATB2, APBB2, AMPD3, PTGES, NIT2, RGS11, XAF1, TMEM272, TRPM6, KIRREL3, SBSPON, ABLIM3, PLCB2, BCL11A, PHLDA1, WTIP, IGF1, TERB1, APOBEC3C, APOL2, ALDH1A3, ACE, ENC1, IFI16, RCAN1, MS4A6A, NFKBIA, CHRDL1, IRF2BPL, ANKRD2, GIMAP1, COL1A2, SLC60A1, PPFIA2, HABP2, TSPAN1, SLC36A2, SAMD9L, SPIB, RRAD, CA2, GLIPR2, MAPK4, CXCL16, NRP2, SUSD5, ADA2, KLK5, CHST11, NBL1, COL6A3, TLDC2, LRP2, GATM, FGA, GPC1, REG1A, TMEM176A, ADIRF, TCF7L1, CUZD1, ITGA4, CCM2L, CD96, ATP8B2, PCDH10, KIAA1210, FLT4, PAMR1, QPRT, ANKRD55, PRF1, OLFM4, SEMA3G, MSRB1, GALNT10, PAG1, ZIK1, FXYD6, SAMD3, CCN3, SACK1D, LST1, PYHIN1, PLAT, KCNA3, CR1L, CACNA1D, CP, CALHM3, DNM3, HSPB1, CDKN1C, TNNT1, IGFBP1, ERI3, DNAJA4, APCDD1, BMP7, SERPINF2, CLDN3, COL6A1, CLDN7, SLC8A1, C12orf75, STEAP1B, CTSZ, GNG11, SMCO3, PDE1B, ANXA2, PRSS22, GPBAR1, SPOCK2, ZBTB7C, ARSB, GNAI2, TAF11L6, ABCG1, DSG2, KIAA1191, NETO1, ANO1, ATRNL1, NET1, CXCL10, CABP1, SPINT1, BGN, TLE2, SIM1, AIF1, LPL, FXYD5, KLF9, DUSP2, RSPO1, TIMD4, ANK3, KRTCAP3, TNFRSF8, EFNB2, KIF12, SPON2, OR2K2, GOLM1, LGMN, ICA1, ROBO1, GAS6, IGFBP3, PPFIBP1, NPL, CD53, GLRX, VWF, SLCO2A1, LDB1, ZNF703, PKN1, ANGPTL3, TBC1D10C, COLGALT2, DCBLD2, HOXB4, CAV1, ENTPD5, ZNF532, RAC2, CPXM2, AIM2, ALDH4A1, PCDH12, SCTR, OCLN, BICD1, PGM5, RIPOR3, CD276, GAD1, ARRDC4, PDK4, SYCP1, NR3C2, TPPP3, CCL22, AQP2, KCNH2, GRK5, LPAR6, PLEKHF1, CD74, PLA2G7, CAVIN2, CRYL1, TNNI3K, GCSAM, TLR4, HSPA1A, GSN, MGLL, PRODH2, VAV3, CRABP2, PECAM1, SERPINA1, KRT7, FABP5, ATP1B2, COL3A1, FSTL1, PDZK1IP1, ADCY1, ATP12A, VCAN, TRAF1, SERPINA5, PARP8, IFITM10, MEDAG, IRAG2, MICALL2, TRPC6, TSPAN14, WNT5B, CALCR, SFRP1, PIEZO2, DOCK10, PALLD, NOTCH2, KCNH3, SLC26A7, MCM6, CST6, UPP1, ACSM2B, PLEC, PEPD, CYFIP2, LYVE1, ITGB6, RAB25, UACA, IRX2, AOAH, TFF3, S100A10, PGAM2, NRG3, S1PR1, SLC12A1, OR5AC2, CLEC3B, FILIP1L, TMSB15A, TCF23, CYP2B6, HTR1E, MFAP4, FOXQ1, SIPA1, DPYSL4, TIMP2, PPIF, SYK, ROBO2, PIK3C2G, CPE, RHOB, TIFAB, SELENOP, CST8, EDIL3, SGK2, ACKR1, PCK1, CCL20, ARHGAP28, DPYD, OR4E1, NHEJ1, GBP4, DAO, RGL3, GJB1, RIPOR2, TMSB4X, NID2, LIX1, MGAT5, GMFG, NKG7, FCGR3A, CACNA2D2, NGFR, NHERF2, TTC9, FXYD2, OR10K1, ABCA4, MID1, ABCC1, ARHGEF38, JAK3, GDNF, CXCR3, EMP3, TPM1, MS4A7, RBM5, CFTR, PRDM1, ARHGDIB, CNRIP1, MAFK, SLC27A2, MDFIC2, SLC17A9, SYTL1, RBMS3, DCN, KANK3, SFMBT2, IFNB1, PPP1R1B, SNX10, VWA5B1, COL13A1, PTGIR, S1PR3, TRAT1, KRT28, EHD3, CALB1, TREML1, FOLR2, MYO1F, ACSL6, PAH, SLC30A2, MBOAT1, CD37, C1QL3, LIF, FKBP10, AZGP1, ABCB5, CYP4F2, PRM2, RESF1, ENTPD3, HOXD8, ACTN1, PKP3, SEPTIN9, NTN4, KRTAP22-1, ACTB, RAMP3, NPNT, KRT80, GLDN, SCD5, PTGR1, PXMP2, CCSER1, HHLA2, CCNO, FGF7, BEND7, LGI4, PPP2R2C, MCOLN2, DNER, FRMPD3, KRT25, SLC22A3, NDRG2, DUSP5, DCHS2, PTGFR, PDLIM7, MARCO, BTG2, OBP2A, CDH11, PCDH7, VAV1, G0S2, RHEX, NAAA, COL14A1, PTGER2, TRAF3IP3, KLHDC7B, OR1N1, ANLN, MT1M, MT-ND5, LTBP1, ABI3BP, MTMR7, IGFBP5, PDK1, COL25A1, TMEM178A, RASD1, STEAP3, MMP25, ACAT1, SOCS1, PLN, ARHGAP45, CELA3B, SFTPB, MAP4K4, POU4F1, NPTX1, SYT12, CLDN4, HPN, MFAP5, NREP, SHC3, TRABD2B, KCNJ4, MC4R, CHRNA4, SLC7A13, NOS1, CCDC3, INF2, ISM1, CD47, GZMB, ARHGEF6, PFKP, SLC4A11, GZMA, TSHB, SLC6A18, ADGRE2, THSD7A, BTBD3, LHX6, TMPRSS2, GABRA2, RBP5, CLEC20A, GPSM3, DUSP9, TSKU, LRRC26, OR6C74, WDR72, LAMP3, GRIK5, CST2, EVX1, TPM4, RIPOR1, CDC42EP2, CEBPD, SLC22A7, LDLR, TMEM47, OLR1, GABBR1, TMEM176B, IL2RG, FOS, FN3K, SHOC1, MT1X, CCL18, NFATC4, MFRP, PLA2R1, LHFPL2, C1QC, SLC5A10, DOK7, TAMALIN, HGD, PLK3, POSTN, PLVAP, CALHM2, KCP, PRR35, CXCL3, MZB1, CAMK2N1, SLC16A4, PIK3AP1, KCNMB1, KRT13, MAL, SERPINA11, NUAK2, ATP2A3, GRIK2, CYYR1, ACSM3, ESM1, FAM107B, CYBB, ITIH2, ADCY3, DDC, TMEM132B, SLC9A3, DENND3, HECW2, COL4A3, HBA2, MAP2, QDPR, FOXI1, SLC9A2, APOE, ASF1B, CCL7, ZDHHC6, KLK1, PVALB, FOXC2, SLC12A3, EPCAM, FRMD7, CDH1, NELL1, WNT11, TAGLN, EAF2, BCL2A1, ASS1, OAS2, WWC3, CYTH4, MAOB, GAS7, LGR4, AKR1B1, SERPINE2, PLPP1, SPI1, AFAP1L1, TP63, C1QTNF3, CPXM1, SLC3A2, MGAM, VAMP5, NFE2L3, SPARC, COL15A1, ADAMTS4, CLDN5, HEG1, LEPROT, TM6SF1, LY96, LDHD, DPP4, CTHRC1, ARHGEF15, IL7R, BACE2, PPFIA4, RXRG, PGPEP1, ARHGEF26, FGG, OR2T33, CHDH, RUNX1, SCYGR8, OGN, FAM228A, CPD, S100A16, SLC6A20, COL9A2, KRT19, ARRB2, ARNT2, GCHFR, PRDM16, SNED1, DUOX2, KCTD12, CKAP2L, CTSB, GSTA1, EFCAB13, IL32, RANBP3L, CCDC198, NEDD9, TCEAL2, HK1, GZMK, LTK, LMO3, BAIAP2L2, ITIH5, LUM, RASSF3, TMEM213, LCNL1, TMEM130, SAT2, SLC22A5, VIM, OR4K13, KRT6A, SIRAL2, EPB41L2, RAPH1, CD70, FSCN1, TRIM50, KCNT2, PROZ, TEX13B, EDNRB, IQGAP3, MUCL3, CTXN1, FGR, SULF1, SLC34A2, CD55, PIM2, TMC6, ELN, LYPD6B, ENTPD1, TNFRSF6B, GPT, SLC2A2, ITM2A, EPHX2, HMX2, BBOX1, CYP8B1, SHISA2, KLK7, MTHFD2, SCUBE1, CD3E, KIAA1549L, RASL12, SH3BP1, ABCC8, PPP1R18, CDH19, ITPR1, PMEPA1, EGFL7, COXFA4L2, PHLDA2, S100P, GIMAP7, RAB3B, CPA3, PCDH20, CEBPB, ERRFI1, CD163, SEZ6L, ARHGAP23, ETV4, BST2, CENPF, MAP3K20, STX11, HSD11B2, CSGALNACT1, BOC, SPOCK1, CR1, SDC3, CELF2, MYO10, HMCN2, BRSK1, BCL3, SLC25A47, PROC, TRIM2, ITPKB, IFNW1, P2RY10, SULF2, FOLR1, MTSS1, HS3ST1, WDR86, TMEM52B, CLCNKB, KLK6, TUSC3, WDR38, FAM151A, IL31, SYT13, TRIM29, NCAM1, DCXR, SORT1, RAB31, SEPTIN5, BAIAP2L1, KIFC1, CD247, ANKS4B, AOX1, MT2A, BTNL8, LAPTM5, HMGB2, F3, GPR37L1, IL1B, PTCHD1, ADCY7, MUC1, CLDN10, DDIT4, DAPK2, KCNJ15, CFAP221, PBX1, ATP2B4, FNDC4, ACTG1, GTSF1L, TGFBR2, NCAPG, BASP1, SLC22A12, TGFB1I1, GPR15, ATP6V1C2, TMT1B, RSPH10B2, SPTLC3, MPP4, PFKFB3, UNC5B, ADAM12, PPARGC1A, ATP1A1, APOL1, ARHGAP18, NEU4, CCDC152, SLC6A19, PTGIS, ITGBL1, TOX2, ABCA1, PLAU, BKGD, TPST1, CSF3R, CLEC5A, ATOH1, MT1G, KHK, DNAJB8, PEA15, VSIG4, SLC26A2, PPP1R1A, TSGA10IP, IMPA2, NHLRC4, BANK1, ALDH8A1, ESAM, PHLDA3, DIO2, FZD4, KCNJ16, HSPA1B, PAPPA2, CASR, LRATD1, CNTN1, PADI1, CYP26B1, SYNGR4, SETBP1, INSR, USP17L2, DGKI, GALM, S100A9, ABLIM2, SLC52A3, GRHL2, TNFRSF1B, ADGRL2, COL27A1, FYB2, PLEKHA5, NPTX2, ERP27, NEU1, POU3F4, IGFBP6, UGT2A3, ECHS1, EVI2B, ANO4, SHCBP1, PTPRN2, PHYHIPL, ARHGEF3, MT-ND1, BARX2, SLC7A7, AGR2, CFAP45, AKNA, CD36, HMGA1, NELL2, FAT4, RFPL4A, ARL4C, CADM4, HS6ST2, HSPB8, GCNT3, KCNJ13, PLCH2, FAM110B, COL21A1, WDFY4, IFI44L, ALOX5, TYMP, C1R, ANTXR1, LINGO3, GDF15, GSTA2, CYP1B1, OCIAD2, MME, SMTNL2, FNIP2, NHERF4, ARHGAP17, C1S, RGL1, SCN2A, SPNS2, ALB, GPRIN3, LGI1, ACAA2, SLAMF7, GRHPR, WNT2B, THEMIS, SRPX2, GFOD1, FN1, HNF1A, ARHGAP30, CXCL8, SLC4A1, ARHGEF25, APOBEC1, KLF4, FXYD4, NAV2, TRIM17, SGIP1, MICAL2, MARK1, CASZ1, PEBP1, MAP1B, IKZF3, HOXD4, CTSW, TP53I11, IRX3, WT1, CLDN16, AOC1, ACY1, RHOBTB3, SFN, PTGER3, KCNA5, CCL21, NABP1, TNFRSF11B, GPR153, ADAM33, NUDT10, AGXT2, TNFSF10, PROM2, DUSP6, EFHD1, ZAP70, UNC13A, HOGA1, PGGHG, ARGLU1, GALNT11, C1orf162, ERMP1, ROBO4, CDK1, ACVRL1, COBLL1, CAPS, SOST, SPTBN2, TTC38, NPAS3, SLC7A5, LRRC2, AGXT, MGST1, PGF, FYB1, INPP5J, BICDL1, C8orf58, PDE5A, TMEM190, GATA2, MRC1, MACC1, DLG4, INAFM2, C1QTNF1, RAPGEF4, BDKRB2, CTSA, PCDH9, PARD6G, SIGLEC9, IL33, LILRB1, CXCR1, JAG1, INHBA, PIK3R1, LSP1, CA10, LIME1, TBC1D24, CDH3, SIX1, RS1, C11orf86, HECW1, CDC14A, TREM1, MMRN2, PTGS2, CLNK, CACNA2D3, RDH10, FPR3, CYP24A1, RGS4, PYGM, LIMS2, LILRB4, GLI1, SCNN1G, MSRA, IRF4, HBD, TBC1D4, B2M, MYO7B, INSYN1, SRGN, ARHGAP25, RASGEF1C, ZFP36L2, CLEC4C, FLNC, CNDP2, CLDN19, EXOC3L1, EFHD2, MROH2B, IL4I1, SLC67A1, S100A1, IFITM2, FGF18, GGT5, IFITM3, DEFA4, DAB2, MARVELD1, CKB, MAFF, THEMIS2, RTP2, NFASC, SLC14A1, SST, C6orf141, CD40, CCL23, NUSAP1, CD3D, GOLIM4, MUC15, CST7, CYP2E1, LIMD2, SLC16A5, NECTIN4, FGF1, TSPAN5, RIMKLB, DEFB134, TNIK, HDAC9, MYL9, PDGFRB, GPNMB, REN, FAM227B, KCNJ1, DPF1, FGFR2, ATP6V0D2, LIPH, UGDH, FHL5, H3C10, NLRP1, LRRC74B, MPPED2, GALNT14, SERPINH1, NMNAT2, S100A8, FCN3, MPST, ALPL, NRGN, CCND1, FUT6, CLU, SLC44A4, BIN1, MATK, PARVG, IGFBP2, GNB4, TNNI1, ADH1C, PRIMA1, LYZ, MINDY1, ITPRIPL2, VSTM4, SLC45A1, AKR1C3, MTSS2, ZBTB46, MMRN1, CD79B, COL16A1, LRRTM4, SLPI, ARHGAP4, SMARCD3, BLNK, MCTP1, MDK, LMO2, ALDH1A1, ITGA2, BLK, FGD3, KBTBD12, GPIHBP1, ADM, DLGAP1, SERPINE1, CYP4B1, MARCKSL1, NR1H4, FMO2, FHL1, CDC42EP5, FBXO2, MMP7, SP140, GLIPR1, NRK, CST5, TOP6BL, FXYD7, SMOC2, PPM1F, TTR, EXPH5, TMPRSS9, ACE2, FOSL2, IAPP, DIPK2B, OBSL1, HOPX, FBLN5, SLC22A6, RFTN1, FABP4, TMEM207, LAMC3, TMEM45B, SLC48A1, FBLN2, MAP1A, PTK2B, TTC29, LCN2, OR4C5, CCL14, SUCLG1, MCAM, SLC3A1, FGF2, TMOD1, TSPAN7, KCTD1, EMILIN1, MUC20, EDN2, MXRA8, MAP4K1, FOXI2, AGRN, CLK2, JAM2, PLD4, OR1C1, GRID2, WIPI1, UPP2, OR2F2, CYP17A1, PADI2, CD244, FCGR2B, PTK7, RHOBTB1, ADRB2, ELOVL3, OR52N2, ZEB2, MAP3K21, CRYM, CDH6, CD180, FAM3B, BCL6B, CLCN5, RIMBP2, MDGA2, NRG4, APOL3, EMP1, PDPN, SPINK1, KCNK13, TFAP2B, FGB, TESC, ABCA8, EPO, USH1C, LRRC4B, MYRF, PLAUR, TENM3, SLC4A9, ADAMTS8, REG1B, ZNF80, FCER1A, CCL19, SLC22A2, DENND2B, CEP55, CD8A, DNM1, ITGAL, SLIT3, SLC5A1, WFDC2, TNFRSF18, SNCG, MS4A1, CYP26A1, AXL, HSDL2, SERPING1, PCSK1N, LGALS3, FBLN7, CLEC7A, NFAT5, S100A2, ENO1, PAPPA, TMEM51, DENND2A, CX3CL1, ME3, APOC3, FMO3, PRKG1, SLC16A3, TINAGL1, PDE1A, VEGFC, FCGR2A, CA4, MEIS1, PPP1R12B, ACTC1, CDH2, CCR4, ACOT13, PTX3, PHOSPHO1, HOXD10, NES, STAC2, C1orf198, TMEM106A, SERPINA4, ICAM1, USHBP1, CARD16, RASGRP2, IGF2BP3, CECR2, LILRB2, LAMA4, KRTAP2-3, RIMS4, FFAR2, GPR132, IFI30, SLC6A13, PPP1R15A, SLC28A1, AJUBA, PRX, PLA2G4F, SLA, DYSF, OLFML2A, PBLD, TFAP2A, CRIP3, OAS3, DTNA, PC, SGCG, ABCC3, FOXD2, EMCN, ASAH1, HMGCS2, SELENBP1, ITGA5, FGD2, HSPG2, TSPAN18, RAMP2, DMGDH, HEYL, PXDN, IKZF1, CPA4, CHGB, GPRC5A, DEFB119, ADH1B, SEMA7A, HPD, ADAMTSL2, TULP1, ABCC2, RAPGEF3, CD4, RSPH9, HEPACAM2, CSF2RB, HAS1, VAT1L, NSMF, TMEM61, CAVIN3, OR4D6, SLCO4C1, STRIP2, MMP2, EMB, NNMT, AGTR1, OLFML3, PCDHB8, MST1, ID1, AMACR, GBP2, RGS16, SEPTIN1, C2CD4A, SLAMF6, SIX2, TRIM22, JADE1, CD300C, RAB27B, CRIP1, GCGR, HR, H1-4, FMO1, POU3F3, ZNF681, GASK1B, CPNE5, NAMPT, GRIP2, DCDC2, SPARCL1, KLRB1, CD24, ITGA7, OR52E5, FCMR, MSRB3, CD5, SOX17, TGFB1, GNLY, SMIM5, GABRE, SLC5A8, CYP4A11, CRYAB, CD248, PI16, ALDH6A1, TMEM72, OXTR, OR56A1, LTBP4, FAM107A, SLC13A1, CDC6, LHFPL1, AQP6, NKD1, ARHGAP9, MEFV, CCL24, FTCD, CYTIP, RGS3, NFIX, HSP90AA1, ADCY4, NIBAN2, CRABP1, ATP6V0A4, EYA3, EGR3, PRAM1, SLC25A25, ACSM2A, GTSF1, SERPINA3, CCDC28B, CDC42EP1, H1-1, SCNN1B, S100A6, NRN1, NKD2, EVA1B, EPHA7, TPST2, DOCK2, MS4A4A, SRF, PTGS1, TPM2, APOC1, CDC42EP3, SCIN, CCN1, PTPRO, POPDC2, PTPN13, HPCAL4, JCHAIN, SH2B3, UBASH3B, FOSB, CD44, EGR2, L1CAM, KIT, IP6K3
Column: Table3.xls-cluster_Endothelial_cells-Unnamed_0

Paper: PMC13423683
